Paper: PMC6319173
Source: Rummagene, which extracts columns of genes from supplementary tables. Genes are given as human symbols even where the study used another organism, and not in the table's order.

Column: bhy297.nxml--Area
Caption: This effect was specific to the hippocampal CA4 region (see statistical report in Table **1**)  Statistical comparison of neurotransmitter receptor expression in CBA/J and CBA/CaOlaHsd mice 2 and 4 months postnatallyCA4PiCSCPPCVCAuCDGCA1CA3
Genes (5): CA1, CA3, CA4, ERMAP, SLC25A3
